Paper: PMC4015657
Source: Rummagene, which extracts columns of genes from supplementary tables. Genes are given as human symbols even where the study used another organism, and not in the table's order.

Column: jdi-4-233.nxml--Mapped_gene_s
Caption: provided substantial evidence of pleiotropy; the same variants are associated with multiple traits (Table **3**)  List of gene variants showing potential pleiotropic effects on type 2 diabetes and other traitsIRS1PEPDADCY5CDKAL1IGF2BP2JAZF1C2CD4AMC4RGLIS3RASGRP1HHEXSRR/SMG6HNF1B
Genes (41): ADCY5 ANK1 ANKRD55 AP3S2 ARAP1 BCAR1 CDKAL1 CILP2 FTO GCKR GLIS3 GRK5 HMG20A HNF1B HNF4A IGF2BP2 JAZF1 KCNQ1 KLHL42 LAMA1 MAEA MC4R OASL PEPD PRC1 PTPRD RASGRP1 RBMS1 SDHAF4 SLC30A8 SRR ST6GAL1 TCF7L2 THADA TLE1 TMEM163 TP53INP1 VPS26A WFS1 ZFAND3 ZMIZ1

Column: jdi-4-233.nxml--Reported_gene_s
Genes (63): ADAMTS9 ADCY5 ANK1 ANKRD55 AP3S2 ARAP1 BCL11A CDC123 CDKAL1 CILP2 DGKB DUSP9 FITM2 FTO GCK GCKR GLIS3 GRB14 GRK5 HHEX HMG20A HNF1B HNF4A IGF2BP2 IRS1 JAZF1 KCNJ11 KCNK16 KCNQ1 KLF14 KLHL42 LAMA1 MAEA MC4R MTNR1B NOTCH2 OASL PEPD PPARG PRC1 PROX1 PSMD6 PTPRD RASGRP1 RND3 SDHAF4 SLC30A8 SPRY2 SRR ST6GAL1 TCF7L2 THADA TLE1 TLE4 TMEM163 TP53INP1 TSPAN8 VPS26A WFS1 ZBED3 ZFAND3 ZFAND6 ZMIZ1

Column: jdi-4-233-s1.xls-Table_S1_glucose-Table_S1_A_list_of_loci_regulating_fasting_plasma_glucose_level_with_suggestive_or_significant_evidence_for_association_P_1E-5
Caption: Table S1 | List of loci regulating fasting plasma glucose level with suggestive or significant evidence for association (P < 1E‐5)Table S2 | List of loci regulating insulin‐related traits with suggestive or significant evidence for association (P < 1E‐5)Table S3 | List of loci regulating glycated hemoglobin level with suggestive or significant evidence for association (P < 1E‐5)  Click here for additional data file
Genes (19): ADCY5 ARAP1 CRY2 DPYSL5 FADS1 FOXN3 G6PC2 GCKR GLIS3 GRB10 IGF2BP2 KDM2B MADD MRPL33 MTNR1B RREB1 SLC2A2 SLC30A8 TCF7L2

Column: jdi-4-233-s1.xls-Table_S1_glucose-Unnamed_1
Genes (30): ADCY5 ADRA2A ARAP1 CDKN2B CRY2 DGKB DPYSL5 FADS1 FOXA2 FOXN3 G6PC2 GCK GCKR GLIS3 GRB10 IGF2BP2 KDM2B LMO1 MADD MRPL33 MTNR1B OR4S1 PCSK1 PDX1 PROX1 RREB1 SLC2A2 SLC30A8 TCF7L2 VPS13C

Column: jdi-4-233-s1.xls-Table_S2_insulin-Table_S2_A_list_of_loci_regulating_insulin-related_traits_with_suggestive_or_significant_evidence_for_association_P_1E-5
Genes (21): ADCY5 AKAP6 CHL1 COBLL1 FADS1 G6PC2 GCKR GLIS3 IGF1 MSMO1 MTNR1B PDGFC PEPD PPARG PTCHD3 PTTG1 SLC10A6 SLC2A2 SULF1 SYN2 TCF7L2

Column: jdi-4-233-s1.xls-Table_S2_insulin-Unnamed_1
Genes (33): ADCY5 ADRA2A AKAP6 BLTP3A CHL1 DGKB FADS1 G6PC2 GCK GCKR GLIS3 GRB14 GRHL3 IGF1 IRS1 LYPLAL1 MSMO1 MTNR1B PDGFC PEPD PPARG PROX1 PTCHD3 PTTG1 SFMBT2 SLC10A6 SLC2A2 SPRY2 SULF1 SYN2 TCERG1L TCF7L2 TUBA3C

Column: jdi-4-233-s1.xls-Table_S3_HbA1c-Table_S3_A_list_of_loci_regulating_HbA1c_level_with_suggestive_or_significant_evidence_for_association_P_1E-5
Genes (12): ABCB11 ANK1 CDKAL1 FN3KRP G6PC2 GCK HFE HK1 SLC30A8 SPTA1 TCF7L2 TMPRSS6

Column: jdi-4-233-s1.xls-Table_S3_HbA1c-Unnamed_1
Genes (13): ABCB11 ANK1 CDKAL1 FN3K G6PC2 GCK HFE HK1 MTNR1B SLC30A8 SPTA1 TCF7L2 TMPRSS6
